Paper: PMC6227380
Source: Rummagene, which extracts columns of genes from supplementary tables. Genes are given as human symbols even where the study used another organism, and not in the table's order.

Column: main.nxml--Group
Genes (7): DUSP10 DUSP16 DUSP2 DUSP4 DUSP5 DUSP7 DUSP9
